Paper: PMC9350896
Source: Rummagene, which extracts columns of genes from supplementary tables. Genes are given as human symbols even where the study used another organism, and not in the table's order.

Column: Table2.XLSX-mRNAsi-hypoxia-p-cor-0_05-0_4-Hypoxia_gene
Caption: Click here for additional data file
Genes (107): MT2A GPC4 IDS IRS2 SLC2A3 P4HA2 PNRC1 HSPA5 EFNA3 MAP3K1 PGK1 MYH9 LDHA PGM2 SDC2 PDK3 GALK1 CITED2 ENO3 FOXO3 PRKCA ACKR3 DUSP1 RORA BGN ANKZF1 TGFBI CDKN1B STC1 TPD52 CXCR4 BCL2 RBPJ NR3C1 KLF6 IER3 TGFB3 HACL2 SAP30 B3GALT6 PIM1 TNFAIP3 HOXB9 MIF RRAGD EGFR KLF7 EFNA1 PAM GPC3 CHST3 PPP1R3C SRPX FOSL2 SLC37A4 CCNG2 DDIT3 COL5A1 PLIN2 PRDX5 P4HA1 ZNF292 AMPD3 AKAP12 CAV1 HK1 CSRP2 TIPARP SLC6A6 BCAN VLDLR HDLBP KLHL24 LXN PGM1 TMEM45A SLC25A1 INHA GBE1 IL6 IGFBP3 SERPINE1 TPBG JMJD6 SELENBP1 PFKL UGP2 BNIP3L PYGM TGM2 NFIL3 TES ATP7A HMOX1 DCN FAM162A AK4 MXI1 NDST1 SIAH2 ENO1 SLC2A5 PGF EXT1 SDC3 LOX ETS1

Column: Table1.DOCX-0-Gene
Caption: Click here for additional data file
Genes (9): LDHA CITED2 JMJD6 ENO3 GAPDH SIAH2 NDST1 ANKZF1 TES

Column: Table3.XLSX-unicox-infor-sig-Symbol
Caption: Click here for additional data file
Genes (44): VLDLR CAV1 TES KLF6 GPC4 TGM2 PAM IER3 LOX CITED2 MT2A EXT1 EGFR P4HA1 PDK3 CCNG2 TPBG PGM1 NDST1 ACKR3 TIPARP JMJD6 FOSL2 PGM2 PGK1 UGP2 COL5A1 TGFBI MYH9 IDS ENO1 ENO3 KLF7 HDLBP ANKZF1 AK4 HK1 HACL2 IGFBP3 LDHA SERPINE1 SLC2A3 SIAH2 CHST3
